Gene lists read by software from the paper's tables and supplementary files (Rummagene). Names were converted to human gene symbols, whatever the organism studied; row order is not kept.

Genes (21): ACTG1, ATM, ATR, BRAF, CCND1, CYLD, DIS3, EGR1, FGFR3, GNAS, IRF4, KRAS, MAX, NRAS, PIK3CA, PRDM1, RB1, TENT5C, TMEM14B, TP53, TRAF3
Column: 41408_2023_796_MOESM2_ESM.xlsx-TAS_data-Unnamed_8
Caption: of patients when BM mutational data was compared with any plasma timepoint (Supplemental Data **2**)  Supplemental data 2

Genes (21): ACTG1, ATM, ATR, BRAF, CCND1, CYLD, DDR1, DIS3, EGR1, FGFR3, GNAS, IRF4, KRAS, MAX, NRAS, PIK3CA, PRDM1, RB1, TENT5C, TP53, TRAF3
Column: 41408_2023_796_MOESM3_ESM.xlsx-SummariesOfChiSquaredTests-Unnamed_12
Caption: mutational data was compared with any plasma timepoint (Supplemental Data 2). KRAS mutations (42%; 1**3**)  Supplemental data 3

Paper: PMC9925790
